Gene lists read by software from the paper's tables and supplementary files (Rummagene). Names were converted to human gene symbols, whatever the organism studied; row order is not kept.

Genes (8): C12orf57, C2, C3, C4A, C5, C6, C7, C9
Column: srep24544.nxml--Case
Caption: cortical samples from healthy, aged individuals (average age, 84.2 years; average storage, 20.4 years; **Table 1**)  Chart summarizing control and AD post-mortem brain tissue used in this studyC1C2C3C4C5C6C7C8C9C10

Paper: PMC4835751
